Gene lists read by software from the paper's tables and supplementary files (Rummagene). Names were converted to human gene symbols, whatever the organism studied; row order is not kept.

Genes (535): ABCA1 ACLY ACTB ACTN1 ACTN4 ACTR1A ACTR1B ACTR2 ACTR3 ADAM10 ADK AGRN AHCTF1 AHCY AHNAK AKAP12 AKR1B1 ALCAM ALDOA ANGPTL4 ANP32B ANPEP ANTXR2 ANXA1 ANXA11 ANXA5 ANXA6 APOB APOM APP AREG ARHGDIA ARPC1B ARPC2 ARPC3 ATIC ATP1A1 ATP2B1 ATP2B4 ATP5F1A ATP5F1B B2M BANF1 BASP1 BCAP31 BGN BMP1 BSG BZW1 C1QTNF3 C1R C1S CA2 CACNA2D1 CALD1 CALML5 CALR CALU CAND1 CANX CAP1 CAPZA1 CAT CAV1 CCBE1 CCDC66 CCT2 CCT3 CCT4 CCT5 CCT6A CCT7 CCT8 CD151 CD276 CD44 CD46 CD59 CD81 CD82 CD9 CD99 CDC42 CDCP1 CDH13 CDH6 CFL1 CKAP4 CLIC1 CLIC4 CLSTN1 CLTC CLU CNTN1 COL11A1 COL12A1 COL1A1 COL1A2 COL3A1 COL4A2 COL5A1 COL5A2 COL6A1 COL6A2 COL6A3 COLEC10 COPB2 CORO1C COTL1 CSPG4 CSRP1 CST3 CSTA CTNNA1 CTNND1 CTSB CTTN CXCL8 DBI DBN1 DCD DCN DCTN2 DNAH17 DNAJA1 DSC1 DSG1 DSP DSTN DYNC1H1 ECE1 ECM1 EDIL3 EEF1D EEF1G EEF2 EGFR EHD1 EIF3A EIF3I EIF4A1 EMILIN1 ENO1 EPB41L3 EPHA2 EPHB2 EPRS1 ERP29 ESR1 ESYT1 EZR F10 F3 FABP1 FABP5 FARP1 FASN FAT1 FBLN1 FBN1 FKBP1A FKBP7 FLNA FLNB FLNC FN1 FSCN1 FST FSTL1 G6PD GANAB GAPDH GAS6 GDF15 GDI1 GDI2 GNAI2 GNAI3 GNAS GNB1 GNG2 GNG5 GPC1 GPI GREM1 GSN GSTO1 GSTP1 H1-2 H1-5 H3C15 H4C1 HABP2 HEXB HGF HGFAC HINT1 HLA-A HMGB2 HNRNPA2B1 HNRNPA3 HNRNPC HNRNPD HNRNPU HP1BP3 HPX HRAS HSP90AA1 HSP90AB1 HSP90B1 HSPA4 HSPA5 HSPA8 HSPB1 HSPD1 HSPE1 HSPG2 HSPH1 HTRA1 HYOU1 IARS1 ICAM1 IGF2 IGF2R IGFBP2 IGFBP4 IGFBP5 IGFBP7 IGSF8 ILK INHBA IQGAP1 ITGA1 ITGA2 ITGA3 ITGA5 ITGA6 ITGAV ITGB1 ITGB3 ITGB5 JUP KIF5B KPNB1 LAMA1 LAMA2 LAMA4 LAMA5 LAMB1 LAMC1 LAMP1 LASP1 LDHA LDHB LGALS1 LGALS3BP LMNA LOXL2 LRP1 LRRC17 LRRC59 LTBP1 LUM MACROH2A1 MAMDC2 MAP4 MAPRE2 MARCKS MARCKSL1 MDH1 MDH2 MDK MFGE8 MME MMP1 MMP14 MMP2 MRC2 MSN MVP MYDGF MYH10 MYH9 MYL6 MYO1C MYOF NACA NAP1L1 NCAM1 NCAPG NIBAN2 NID1 NID2 NPC2 NPM1 NPTN NPTX1 NRG1 NRP1 NT5E NUCB1 NUCB2 NUCLEOLIN OTUB1 P4HB PA2G4 PAFAH1B1 PAICS PAPPA PARK7 PCOLCE PDAP1 PDCD6IP PDIA3 PDIA4 PDIA6 PEBP1 PFKP PFN1 PGAM1 PGK1 PHGDH PHLDA1 PKM PLAT PLAU PLEC PLEK PLOD1 PLOD3 PLS3 PLXNB2 POSTN PPIB PPP1R12A PPP2R1A PRDX1 PRDX2 PRKCSH PRSS23 PSAP PSMA1 PSMA2 PSMA5 PSMA6 PSMA7 PSMB3 PSMC2 PSMC3 PSMC4 PSMC6 PSMD11 PSMD12 PSMD13 PSMD2 PSMD3 PTGES3 PTK7 PTMA PTMS PTX3 PXDN QSOX1 RAB13 RAB1A RAB5C RAB7A RACK1 RALA RAP1B RARS1 RBP4 RCN1 RELN RFTN1 RHOA RP2 RPL10 RPL10A RPL11 RPL12 RPL13 RPL14 RPL15 RPL17 RPL18 RPL19 RPL22 RPL23A RPL24 RPL27 RPL27A RPL29 RPL3 RPL31 RPL4 RPL5 RPL6 RPL7 RPL7A RPL8 RPLP1 RPLP2 RPN1 RPS11 RPS12 RPS14 RPS15 RPS15A RPS16 RPS17 RPS18 RPS19 RPS2 RPS20 RPS21 RPS23 RPS25 RPS27 RPS28 RPS3 RPS3A RPS4X RPS5 RPS6 RPS7 RPS8 RPS9 RPSA RRBP1 RSU1 S100A10 S100A11 S100A13 S100A16 S100A6 SCUBE3 SDC4 SDCBP SDF4 SEC13 SEMA7A SEPTIN7 SEPTIN9 SERPINB2 SERPINE1 SERPINE2 SERPINF1 SERPINH1 SET SFRP1 SH3BGRL SH3BGRL3 SLC16A3 SLC16A6 SLC1A5 SLC39A10 SLC3A2 SOD1 SPARC SPATA31H1 SPON2 SPTAN1 SRPX SRSF1 SRSF3 SSC5D STC1 STIP1 STMN1 STOM STRAP SUB1 SUMO2 SVEP1 TAGLN TAGLN2 TCP1 TFPI TFPI2 TFRC TGFBI TGM2 THBS1 THBS2 THBS4 THY1 TIMP1 TIMP2 TKT TLN1 TMSB4X TNC TNFRSF10D TNFRSF11B TOP1 TPBG TPI1 TPM1 TPM3 TPM4 TPP2 TPT1 TSPAN9 TUBA1B TUBA4A TUBB TUBB3 TUFM TWF2 TXN TXNDC17 TXNDC5 UBA1 UCHL1 VAT1 VCAN VCL VCP VDAC1 VGF VIM VNN2 VPS35 WARS1 WDR1 WNT5A WNT5B XRCC6 YWHAB YWHAE YWHAG YWHAH YWHAQ YWHAZ
Column: JEV2-10-e12041-s004.xlsx-Supplementary_Table_1-Unnamed_4
Caption: Table S1  Click here for additional data file

Genes (48): ACTB ACTN4 AHCTF1 ANXA2 ANXA5 B2M CALR CFL1 COL12A1 COL1A1 COL1A2 COL3A1 COL6A1 COL6A2 COL6A3 DCN DSP EDIL3 EEF1A1 FLNA FN1 GAPDH H2AC25 HSP90AB1 HSPA5 HSPA8 IGFBP5 ITGB1 LAMB1 LAMC1 LGALS3BP MFGE8 MMP2 MSN MYH9 NID1 NID2 P4HB PXDN SPARC TGFBI THBS1 TMSB4X TPM4 TUBA1B TUBB VCAN VIM
Column: JEV2-10-e12041-s004.xlsx-Figure_2E_Top_50-Unnamed_2
Caption: Table S1  Click here for additional data file

Genes (50): ACTB ALDOA ANPEP ANXA1 ANXA2 ANXA5 B2M CD44 CD59 CD81 CD9 CFL1 COL12A1 COL1A1 COL1A2 COL6A1 COL6A2 COL6A3 DSP EEF1A1 ENO1 FN1 GAPDH HRAS HSP90AB1 HSPA8 IGFBP5 ITGA2 ITGB1 LAMB1 LAMC1 LGALS3BP MFGE8 MMP1 MSN MYH9 NID1 NT5E PKM PLAU PXDN SPARC TGFBI THBS1 TIMP1 TLN1 TUBA1B TUBB VCAN VIM
Column: JEV2-10-e12041-s004.xlsx-Figure_2E_Top_50-Unnamed_6
Caption: Table S1  Click here for additional data file

Genes (989): AAMDC ABCA1 ABCB1 ABCC1 ABCC4 ABI1 ABI2 ABLIM3 ABRACL ACAT2 ACE ACO1 ACSL4 ACVR1 ADAM10 ADAM17 ADAM19 ADAM9 ADCY9 ADH5 ADSS2 AGRN AHSA1 AIDA AK1 AKAP12 AKR1B1 AKR7A2 AKT1 AKT2 AKT3 ALCAM AMPD3 ANGPTL3 ANGPTL4 ANO6 ANPEP ANTXR1 ANTXR2 ANXA11 ANXA3 ANXA4 ANXA6 ANXA7 APOB APOM APP APPL1 APPL2 ARAF ARCN1 AREG ARF6 ARHGAP1 ARHGAP17 ARHGAP18 ARHGEF7 ARL3 ARPC1B ARPC5 ARPC5L ARRB1 ARVCF ASPH ASS1 ATOX1 ATP10D ATP13A3 ATP1B1 ATP1B3 ATP2B1 ATP2B3 ATP2B4 ATP6AP2 ATP6V0D1 ATP6V1C1 ATP6V1D ATP6V1E1 ATP6V1G1 ATP6V1H ATP7A ATRN AXL B2M B4GAT1 BAG3 BAIAP2 BAX BDKRB2 BGN BHMT BICD2 BLVRA BMP1 BMP2 BPGM BPNT1 BPNT2 BRCC3 BRK1 BTN2A1 BZW1 C12orf57 C1S C3 C8B CA2 CAB39 CACNA2D1 CADM1 CALML5 CAMK2D CAPG CAPN1 CAPN5 CAPNS1 CARS1 CASK CASP3 CASP7 CAST CAT CAV1 CAVIN1 CAVIN3 CBARP CCDC22 CCDC50 CCDC6 CCM2 CCN2 CCNYL1 CCS CD109 CD151 CD248 CD276 CD4 CD46 CD47 CD63 CD81 CD82 CD9 CD93 CD99 CDC42SE1 CDC50A CDCP1 CDH11 CDH13 CDH2 CDH6 CDK4 CDKN1A CDV3 CEMIP2 CFD CFHR5 CHMP1A CHMP1B CHMP2A CHMP2B CHMP3 CHMP4A CHMP4B CHMP5 CHMP6 CHORDC1 CHRM2 CHST3 CLDND1 CLEC11A CLIC1 CLIC4 CLIP1 CLIP2 CLMP CLSTN1 CLTB CLU CMPK1 CNDP2 CNOT12 CNPY2 CNTN1 COL11A1 COL12A1 COL18A1 COL1A1 COL1A2 COL2A1 COL3A1 COL4A1 COL4A2 COL5A1 COL6A1 COL6A2 COL6A3 COLEC10 COMT COPS3 COPS4 COPS5 COPZ1 CORO2B COTL1 CPNE3 CRIP2 CRYZ CSDE1 CSF2 CSNK1E CSPG4 CST1 CST3 CST4 CTHRC1 CTNNA2 CTSA CTSB CTSC CTSD CTSL CTSV CUL1 CUL3 CUL5 CXCL5 CXCL8 CYBRD1 CYFIP1 CYFIP2 CYRIB DAB2 DAG1 DAP DBI DBNL DCBLD1 DCBLD2 DCC DCPH1 DCTN3 DCTN4 DCUN1D3 DDAH1 DDAH2 DDR2 DIAPH1 DIP2B DIP2C DKK3 DLG5 DLGAP4 DLL4 DMBT1 DMD DNAJB1 DNAJC13 DNAJC5 DNM2 DOCK10 DOCK11 DOCK9 DPP3 DPP4 DPYSL2 DPYSL3 DUSP3 DYNC1LI2 ECE1 ECM1 EDIL3 EEA1 EFEMP1 EFNB1 EFNB2 EGFR EHD1 EHD2 EHD3 EHD4 EIF2B3 EIF5 ELFN2 ELMO2 ELOB ELOC EMILIN1 ENG ENOPH1 ENPP1 ENPP2 ENSA EPB41L1 EPB41L2 EPB41L5 EPHA2 EPHA4 EPHB2 ERBB2 EREG ERP44 ESD ESR1 ETF1 ETHE1 EVA1A EVA1B EXOC4 EXOC5 EXOC7 EXOC8 F10 F11 F2R F2RL1 F3 FABP1 FABP5 FAH FAM114A1 FAM171A1 FAM171A2 FAM171B FAM234A FAP FAS FAT1 FAT4 FBN1 FERMT2 FGFR1 FGG FGL2 FH FHL2 FKBP10 FLRT3 FMNL3 FMOD FN1 FN3KRP FRMD6 FST FSTL1 FTH1 FTL FZD6 G6PD GABARAP GALK1 GALNT2 GAP43 GBE1 GCLC GDF15 GFPT1 GFPT2 GFUS GIT2 GJA1 GLG1 GLIPR1 GLIPR2 GLOD4 GLRX GLRX3 GMFB GMPPA GMPR2 GNA12 GNA13 GNG10 GNG11 GNG2 GNL1 GOLGA7 GOLIM4 GOT1 GPC1 GPR68 GPRIN1 GPS1 GPSM1 GPX1 GRB2 GREM1 GRHPR GRK5 GRN GSK3A GSK3B GSR GSS GSTA3 HABP2 HAGH HEBP1 HEBP2 HERC4 HEXA HEXB HGF HGFAC HGS HINT1 HINT3 HLA-B HLA-C HPD HSPB1 HSPB6 HSPG2 HTRA1 HYCC1 ICAM1 ICAM5 IDH1 IDI1 IGF1R IGF2 IGF2R IGFALS IGFBP2 IGFBP3 IGFBP4 IGFBP5 IGFBP6 IGFBP7 IGSF8 IL1B IL1RAP IL6 IL6ST ILK IMPA1 INHBA INPP5A IRGQ ISG15 IST1 ITCH ITGA1 ITGA11 ITGA2 ITGA3 ITGA4 ITGA5 ITGA6 ITGA7 ITGAV ITGB1BP1 ITGB3 ITGB5 ITGB8 ITPA JAG1 JAM3 JPT1 KIDINS220 KIRREL1 KLC1 KLC2 KLKB1 KPNA3 KRIT1 L1CAM LAMA4 LAMA5 LAMB1 LAMC1 LAMP1 LAMP2 LAMTOR1 LAP3 LASP1 LGALS3 LHFPL2 LIF LIMS1 LIN7C LLGL1 LMAN2 LOXL2 LPAR1 LPP LPXN LRPAP1 LRRC17 LRRC47 LRRC57 LRRC8C LRRFIP1 LRSAM1 LTBP2 LTBR LXN LYPLA1 LYPLA2 LYZ MAMDC2 MAN1A1 MAN2A1 MAN2B1 MANBA MAP2K1 MAP2K2 MAP3K9 MAP4K4 MAPK1 MAPK3 MAPRE2 MARK2 MARK3 MCAM MCFD2 MDH1 ME1 MEMO1 METTL2B MFGE8 MGAT5 MGLL MGRN1 MICA MICAL1 MIF MINK1 MME MMP1 MMP14 MMP2 MMP3 MPZL1 MRAS MRC2 MSRA MST1 MT1F MT2A MVB12A MVP MXRA8 MYADM MYDGF MYG1 MYLK MYO10 MYOF NAGK NANS NAPA NAPG NCKAP1 NCS1 NCSTN NDRG1 NDRG3 NECTIN2 NECTIN3 NEDD4 NEO1 NES NF2 NFKB2 NHERF2 NIBAN2 NID1 NID2 NINJ1 NIT2 NOTCH1 NOTCH2 NOTCH3 NPC2 NPTX1 NRG1 NRP1 NRP2 NT5E NTM NTSR1 NUCB1 NUDT5 NUMB NUTF2 OGFR OMD OPTN ORAI1 OSBP OSMR OTUB1 OXSR1 P4HA1 PACSIN2 PAFAH1B1 PAFAH1B2 PAFAH1B3 PAG1 PAK2 PALLD PAM PAMR1 PAPPA PAPSS2 PARP4 PARVA PBXIP1 PCBD1 PCDH18 PCDH7 PCDH9 PCDHGB4 PCDHGB5 PCDHGC3 PCOLCE PDCD10 PDCD6 PDCD6IP PDGFC PDGFRB PDLIM1 PDLIM4 PDLIM5 PDXK PEA15 PFDN1 PFDN2 PFDN6 PFKL PFKM PFN2 PGLS PGM1 PGM3 PGRMC2 PHLDA1 PHLDA2 PHLDA3 PHLDB1 PHPT1 PI4K2A PICALM PIN1 PIP4K2A PIP4K2B PIP5K1A PITPNA PITPNB PLAT PLAU PLAUR PLCB1 PLCB3 PLCB4 PLCD1 PLCD3 PLD1 PLD3 PLEKHO2 PLIN3 PLOD1 PLOD2 PLOD3 PLTP PLXDC2 PLXNA1 PLXNA3 PLXNB1 PLXNB2 PMM2 POSTN PPFIA1 PPFIBP1 PPP1R7 PPP5C PPP6C PRDX5 PRKAA1 PRKCA PROCR PRSS23 PSAP PSD3 PSEN1 PSMD10 PSMD5 PSMD9 PSME1 PTGFRN PTGR1 PTK7 PTMS PTP4A2 PTPN11 PTPRA PTPRJ PTPRK PTRHD1 PTTG1IP PTX3 PVR PXDN PXN QDPR QSOX1 RAB10 RAB12 RAB13 RAB18 RAB21 RAB22A RAB23 RAB2A RAB34 RAB35 RAB3A RAB3B RAB6A RAB8A RAB8B RAC2 RAD23B RAF1 RAP2B RAP2C RASA1 RASA2 RASA3 RBP4 RCN3 RECK REEP5 RELB RELL1 REPS1 RGN RGS17 RHBDF1 RHBDF2 RHOG RIN1 RIPOR1 RIT1 RNASE4 RND3 RNH1 RNPEP ROBO1 RTN4 S100A10 S100A13 S100A16 S100A4 S100A6 SBDS SCAMP1 SCRN1 SDC2 SDC4 SDCBP SEC13 SEC22B SEC24C SEC24D SEC31A SEMA3A SEMA6D SEMA7A SEPTIN11 SEPTIN7 SEPTIN9 SERPINB6 SERPINB8 SERPINE1 SERPINE2 SGCD SGCE SGTA SH3BGRL SH3BP4 SH3GL1 SH3KBP1 SH3PXD2B SIRPA SLC12A2 SLC12A4 SLC12A7 SLC14A1 SLC16A3 SLC16A6 SLC16A7 SLC1A3 SLC1A4 SLC20A1 SLC20A2 SLC26A2 SLC30A1 SLC38A1 SLC38A2 SLC39A10 SLC39A14 SLC39A6 SLC3A2 SLC44A1 SLC44A2 SLC4A2 SLC4A4 SLC4A7 SLC6A15 SLC6A8 SLC7A11 SLC7A2 SLC7A5 SLC7A6 SLC9A1 SLITRK6 SLK SMAD1 SMAD3 SMS SMURF2 SNAP29 SNTB1 SNTB2 SNX1 SNX12 SNX18 SNX2 SNX3 SNX6 SNX8 SNX9 SOD2 SPARC SPART SPINK6 SPON2 SPRED1 SPRY4 SQSTM1 SRI SRM SRPX SSC5D STAM STAMBP STAT1 STAT3 STC1 STC2 STEAP3 STK10 STK24 STOM STRAP STX12 STX1B STX2 STX3 STX4 STX7 STXBP1 STXBP3 SUGT1 SWAP70 TALDO1 TANC1 TAOK1 TAOK3 TAX1BP3 TBC1D10A TBC1D10B TBC1D24 TENM3 TENM4 TFPI TFPI2 TFRC TGFBI TGFBR2 TGM2 TGOLN2 THBD THBS1 THBS3 THBS4 THOP1 THSD4 THY1 TIGAR TIMP1 TIMP2 TIMP3 TIPRL TLN2 TMBIM1 TMEM132A TMEM200A TMEM237 TMEM51 TMSB10 TMSB4X TNC TNFAIP2 TNFRSF10B TNFRSF10C TNFRSF10D TNFRSF11B TNFRSF12A TNFSF15 TNIK TNS1 TOLLIP TOM1 TOMM34 TP53I3 TPBG TPD52L2 TPPP3 TRAFD1 TRHDE TRIM25 TRIO TRIOBP TRIP10 TRMT112 TRPA1 TRPV2 TSG101 TSPAN14 TSPAN4 TSPAN5 TSPAN6 TSPAN9 TTC9C TTYH3 TUBB3 TWF2 TWSG1 TXNDC17 TXNDC5 TXNL1 TXNRD1 UBA6 UBASH3B UBE2Z UBFD1 UBTD1 UCHL3 UFM1 UGDH UGP2 ULBP1 ULBP3 USO1 UTRN VAMP3 VANGL1 VASN VASP VAT1L VBP1 VCAN VEGFA VNN1 VNN2 VPS26A VPS28 VPS29 VPS35 VPS37B VPS45 VPS4A VPS4B VTA1 VWA5A WASF2 WDR48 WLS WNT5A WNT5B XPNPEP1 YKT6 ZDHHC20 ZDHHC5
Column: JEV2-10-e12041-s005.xlsx-Supplementary_Table_2-Unnamed_1
Caption: Table S2  Click here for additional data file

Genes (252): ABRACL ACAT2 ACO1 ADAM19 ADAM9 AGRN AKR1B1 ANGPTL3 ANGPTL4 ANPEP ANTXR1 ANXA6 APOB APOM APP ARPC1B ATP6AP2 AXL B2M B4GAT1 BGN BMP1 BMP2 C1S C3 C8B CA2 CAB39 CAPNS1 CARS1 CAT CD248 CD93 CDH13 CDH6 CFD CFHR5 CHST3 CLEC11A CLIC1 CLIC4 CLSTN1 CLTB CLU CNTN1 COL11A1 COL12A1 COL18A1 COL1A1 COL1A2 COL2A1 COL3A1 COL4A1 COL4A2 COL5A1 COL6A1 COL6A2 COL6A3 COLEC10 COTL1 CRIP2 CSF2 CSPG4 CST1 CST3 CST4 CTHRC1 CTSA CTSB CTSD CTSL CXCL5 CXCL8 DAG1 DBI DDAH1 DKK3 DOCK10 DPYSL2 DPYSL3 ECM1 EFEMP1 EHD1 EHD2 EMILIN1 ENOPH1 ENPP2 ESR1 F10 FABP1 FAH FBN1 FHL2 FMOD FN1 FSTL1 G6PD GBE1 GDF15 GPC1 GSTA3 HAGH HEBP2 HEXA HEXB HGF HGFAC HGS HINT1 HLA-C HSPB1 HSPG2 HTRA1 ICAM1 IDH1 IGF2 IGF2R IGFALS IGFBP2 IGFBP4 IGFBP5 IGFBP6 IGFBP7 IL6 INHBA ISG15 ITGA2 ITGAV LAMA4 LAMB1 LAMC1 LAP3 LASP1 LGALS3 LIF LMAN2 LOXL2 LPP LRRC17 LYZ MAN1A1 MAN2A1 MAN2B1 MANBA MAPK1 MAPRE2 MCFD2 MDH1 METTL2B MFGE8 MGAT5 MIF MMP1 MMP14 MMP2 MMP3 MRC2 MST1 MT2A MVP MXRA8 NIBAN2 NID1 NID2 NPTX1 NRG1 NT5E NUCB1 NUDT5 NUTF2 OTUB1 PAFAH1B1 PAFAH1B2 PAM PAMR1 PAPPA PCBD1 PCOLCE PDLIM1 PDLIM4 PGLS PGM3 PHPT1 PLAT PLAU PLIN3 PLOD1 PLOD2 PLOD3 PLTP POSTN PRDX5 PROCR PRSS23 PSAP PSME1 PTX3 PVR PXDN QSOX1 RBP4 RCN3 RELB RGN RNASE4 RNH1 S100A10 S100A13 S100A6 SEMA3A SEMA7A SEPTIN11 SEPTIN7 SEPTIN9 SERPINB6 SERPINB8 SERPINE1 SLC3A2 SOD2 SPARC SPON2 SRPX STC1 STC2 TALDO1 TFPI2 TFRC TGFBI TGM2 THBS1 THY1 TIMP1 TIMP2 TMEM132A TMSB4X TNC TNFRSF11B TNFRSF12A TNFSF15 TUBB3 TWF2 TWSG1 TXNRD1 UGDH UGP2 VASN VCAN VEGFA VNN1 VPS35 WNT5A WNT5B
Column: JEV2-10-e12041-s005.xlsx-CM-CONDITIONED_MEDIUM_CM
Caption: Table S2  Click here for additional data file

Genes (187): ADAM10 ADAM9 AGRN AKAP12 AKR1B1 ALCAM ANPEP ANXA11 ANXA4 ANXA6 APOM AREG ARPC1B ATP2B4 B2M BGN BMP1 BMP2 C1S CACNA2D1 CAPNS1 CAVIN1 CCN2 CD81 CD9 CD99 CDH11 CDH13 CDH6 CLEC11A CLIC1 CLIC4 CLSTN1 CLU COL11A1 COL12A1 COL1A1 COL1A2 COL3A1 COL4A1 COL5A1 COL6A1 COL6A2 COL6A3 COTL1 CSPG4 CST1 CST3 CST4 CTSB CTSC CTSV CXCL8 DKK3 ECM1 EGFR EHD1 EMILIN1 ENG EPHA2 ESR1 F10 F11 F3 FABP1 FABP5 FAT1 FGL2 FN1 FST FSTL1 FTH1 G6PD GDF15 GPC1 GREM1 GRN HABP2 HAGH HGFAC HINT1 HSPB1 HSPG2 ICAM1 IGF2 IGF2R IGFBP2 IGFBP3 IGFBP4 IGFBP5 IGFBP6 IGFBP7 IGSF8 IL1RAP IL6 INHBA ITGA1 ITGA2 ITGA3 ITGA5 ITGAV ITGB5 KLKB1 LAMA4 LAMA5 LAMB1 LAMC1 LAP3 LASP1 LOXL2 LTBP2 MDH1 MIF MME MMP1 MMP14 MMP2 MMP3 MRC2 MT2A MVP MYDGF NID1 NID2 NT5E NTM NUCB1 OMD OTUB1 PAPPA PCOLCE PDCD6IP PDLIM1 PLAT PLAU PLOD1 PLXNB2 POSTN PRSS23 PSAP PTMS PTX3 PXDN QSOX1 RBP4 RELB RTN4 S100A10 S100A13 S100A16 S100A6 SDC4 SDCBP SEMA7A SERPINE1 SLC3A2 SLC7A5 SPARC SPINK6 SPON2 SSC5D STC1 STC2 STOM TFPI TFPI2 TGFBI TGM2 THBS1 THBS3 THBS4 TIMP1 TIMP2 TMEM132A TMSB10 TMSB4X TNC TNFRSF11B TNFRSF12A TPD52L2 TSPAN14 TUBB3 TXNDC17 UGP2 VCAN VEGFA WNT5A
Column: JEV2-10-e12041-s005.xlsx-F20-FRACTION_20_F20
Caption: Table S2  Click here for additional data file

Genes (878): AAMDC ABCA1 ABCB1 ABCC1 ABCC4 ABI1 ABI2 ABLIM3 ABRACL ACAT2 ACE ACO1 ACSL4 ACVR1 ADAM10 ADAM17 ADCY9 ADH5 ADSS2 AGRN AHSA1 AIDA AK1 AKAP12 AKR1B1 AKR7A2 AKT1 AKT2 AKT3 ALCAM AMPD3 ANGPTL4 ANO6 ANPEP ANTXR2 ANXA11 ANXA3 ANXA4 ANXA6 ANXA7 APOM APPL1 APPL2 ARAF ARCN1 AREG ARF6 ARHGAP1 ARHGAP17 ARHGAP18 ARHGEF7 ARL3 ARPC1B ARPC5 ARPC5L ARRB1 ARVCF ASPH ASS1 ATOX1 ATP10D ATP13A3 ATP1B1 ATP1B3 ATP2B1 ATP2B3 ATP2B4 ATP6V0D1 ATP6V1C1 ATP6V1D ATP6V1E1 ATP6V1G1 ATP6V1H ATP7A ATRN B2M B4GAT1 BAG3 BAIAP2 BAX BDKRB2 BGN BICD2 BLVRA BMP2 BPGM BPNT1 BPNT2 BRCC3 BRK1 BTN2A1 BZW1 C12orf57 CAB39 CACNA2D1 CADM1 CALML5 CAMK2D CAPG CAPN1 CAPN5 CAPNS1 CASK CASP3 CASP7 CAST CAV1 CAVIN1 CAVIN3 CBARP CCDC22 CCDC50 CCDC6 CCM2 CCN2 CCNYL1 CCS CD109 CD151 CD276 CD4 CD46 CD47 CD63 CD81 CD82 CD9 CD99 CDC42SE1 CDC50A CDCP1 CDH11 CDH13 CDH2 CDH6 CDK4 CDKN1A CDV3 CEMIP2 CHMP1A CHMP1B CHMP2A CHMP2B CHMP3 CHMP4A CHMP4B CHMP5 CHMP6 CHORDC1 CHRM2 CLDND1 CLIC1 CLIC4 CLIP1 CLIP2 CLMP CLTB CLU CMPK1 CNDP2 CNOT12 CNPY2 COL12A1 COL1A1 COL1A2 COL3A1 COL4A1 COL4A2 COL5A1 COL6A1 COL6A2 COL6A3 COMT COPS3 COPS4 COPS5 COPZ1 CORO2B COTL1 CPNE3 CRYZ CSDE1 CSNK1E CSPG4 CST1 CST3 CST4 CTNNA2 CTSB CTSD CUL1 CUL3 CUL5 CXCL8 CYBRD1 CYFIP1 CYFIP2 CYRIB DAB2 DAP DBNL DCBLD1 DCBLD2 DCC DCPH1 DCTN3 DCTN4 DCUN1D3 DDAH1 DDAH2 DDR2 DIAPH1 DIP2B DIP2C DLG5 DLGAP4 DLL4 DMBT1 DMD DNAJB1 DNAJC13 DNAJC5 DNM2 DOCK11 DOCK9 DPP3 DPP4 DPYSL2 DPYSL3 DUSP3 DYNC1LI2 ECE1 ECM1 EDIL3 EEA1 EFNB1 EFNB2 EGFR EHD1 EHD2 EHD3 EHD4 EIF2B3 EIF5 ELFN2 ELMO2 ELOB ELOC EMILIN1 ENG ENPP1 ENSA EPB41L1 EPB41L2 EPB41L5 EPHA2 EPHA4 EPHB2 ERBB2 EREG ERP44 ESD ESR1 ETF1 ETHE1 EVA1A EVA1B EXOC4 EXOC5 EXOC7 EXOC8 F2R F2RL1 F3 FABP5 FAM114A1 FAM171A1 FAM171A2 FAM171B FAM234A FAP FAS FAT1 FAT4 FERMT2 FGFR1 FGG FH FHL2 FKBP10 FLRT3 FMNL3 FN1 FN3KRP FRMD6 FSTL1 FTH1 FTL FZD6 G6PD GABARAP GALK1 GALNT2 GAP43 GBE1 GCLC GDF15 GFPT1 GFPT2 GFUS GIT2 GJA1 GLG1 GLIPR1 GLIPR2 GLOD4 GLRX GLRX3 GMFB GMPPA GMPR2 GNA12 GNA13 GNG10 GNG11 GNG2 GNL1 GOLGA7 GOLIM4 GOT1 GPC1 GPR68 GPRIN1 GPS1 GPSM1 GPX1 GRB2 GREM1 GRHPR GRK5 GRN GSK3A GSK3B GSR GSS HAGH HEBP1 HEBP2 HERC4 HGS HINT1 HINT3 HLA-B HLA-C HSPB1 HSPB6 HTRA1 HYCC1 ICAM1 ICAM5 IDH1 IDI1 IGF1R IGF2R IGFBP5 IGFBP7 IGSF8 IL1B IL1RAP IL6 IL6ST ILK IMPA1 INHBA INPP5A IRGQ IST1 ITCH ITGA1 ITGA11 ITGA2 ITGA3 ITGA4 ITGA5 ITGA6 ITGA7 ITGAV ITGB1BP1 ITGB3 ITGB5 ITGB8 ITPA JAG1 JAM3 JPT1 KIDINS220 KIRREL1 KLC1 KLC2 KPNA3 KRIT1 L1CAM LAMA4 LAMA5 LAMB1 LAMC1 LAMP1 LAMP2 LAMTOR1 LAP3 LASP1 LGALS3 LHFPL2 LIMS1 LIN7C LLGL1 LOXL2 LPAR1 LPXN LRPAP1 LRRC17 LRRC47 LRRC57 LRRC8C LRRFIP1 LRSAM1 LTBR LXN LYPLA1 LYPLA2 MAMDC2 MAP2K1 MAP2K2 MAP3K9 MAP4K4 MAPK3 MARK2 MARK3 MCAM MDH1 ME1 MEMO1 MFGE8 MGLL MGRN1 MICA MICAL1 MIF MINK1 MME MMP1 MMP14 MMP2 MMP3 MPZL1 MRAS MRC2 MSRA MT1F MT2A MVB12A MVP MYADM MYDGF MYG1 MYLK MYO10 MYOF NAGK NANS NAPA NAPG NCKAP1 NCS1 NCSTN NDRG1 NDRG3 NECTIN2 NECTIN3 NEDD4 NEO1 NES NF2 NFKB2 NHERF2 NIBAN2 NID1 NID2 NINJ1 NIT2 NOTCH1 NOTCH2 NOTCH3 NPC2 NRG1 NRP1 NRP2 NT5E NTM NTSR1 NUCB1 NUDT5 NUMB NUTF2 OGFR OPTN ORAI1 OSBP OSMR OTUB1 OXSR1 P4HA1 PACSIN2 PAFAH1B1 PAFAH1B3 PAG1 PAK2 PALLD PAPPA PAPSS2 PARP4 PARVA PBXIP1 PCDH18 PCDH7 PCDH9 PCDHGB4 PCDHGB5 PCDHGC3 PDCD10 PDCD6 PDCD6IP PDGFC PDGFRB PDLIM1 PDLIM4 PDLIM5 PDXK PEA15 PFDN1 PFDN2 PFDN6 PFKL PFKM PFN2 PGLS PGM1 PGRMC2 PHLDA1 PHLDA2 PHLDA3 PHLDB1 PHPT1 PI4K2A PICALM PIN1 PIP4K2A PIP4K2B PIP5K1A PITPNA PITPNB PLAT PLAU PLAUR PLCB1 PLCB3 PLCB4 PLCD1 PLCD3 PLD1 PLD3 PLEKHO2 PLIN3 PLOD1 PLTP PLXNA1 PLXNA3 PLXNB1 PLXNB2 PMM2 POSTN PPFIA1 PPFIBP1 PPP1R7 PPP5C PPP6C PRDX5 PRKAA1 PRKCA PRSS23 PSAP PSD3 PSEN1 PSMD10 PSMD5 PSMD9 PSME1 PTGFRN PTGR1 PTK7 PTMS PTP4A2 PTPN11 PTPRA PTPRJ PTPRK PTRHD1 PTTG1IP PTX3 PVR PXDN PXN QDPR QSOX1 RAB10 RAB12 RAB13 RAB18 RAB21 RAB22A RAB23 RAB2A RAB34 RAB35 RAB3A RAB3B RAB6A RAB8A RAB8B RAC2 RAD23B RAF1 RAP2B RAP2C RASA1 RASA2 RASA3 RBP4 RECK REEP5 RELL1 REPS1 RGS17 RHBDF1 RHBDF2 RHOG RIN1 RIPOR1 RIT1 RND3 RNH1 RNPEP ROBO1 RTN4 S100A10 S100A13 S100A16 S100A4 S100A6 SBDS SCAMP1 SCRN1 SDC2 SDC4 SDCBP SEC13 SEC22B SEC24C SEC24D SEC31A SEMA6D SEMA7A SEPTIN11 SEPTIN7 SEPTIN9 SERPINB6 SERPINB8 SERPINE1 SERPINE2 SGCD SGCE SGTA SH3BGRL SH3BP4 SH3GL1 SH3KBP1 SH3PXD2B SIRPA SLC12A2 SLC12A4 SLC12A7 SLC14A1 SLC16A3 SLC16A6 SLC16A7 SLC1A3 SLC1A4 SLC20A1 SLC20A2 SLC26A2 SLC30A1 SLC38A1 SLC38A2 SLC39A10 SLC39A14 SLC39A6 SLC3A2 SLC44A1 SLC44A2 SLC4A2 SLC4A4 SLC4A7 SLC6A15 SLC6A8 SLC7A11 SLC7A2 SLC7A5 SLC7A6 SLC9A1 SLITRK6 SLK SMAD1 SMAD3 SMS SMURF2 SNAP29 SNTB1 SNTB2 SNX1 SNX12 SNX18 SNX2 SNX3 SNX6 SNX8 SNX9 SPARC SPART SPON2 SPRED1 SPRY4 SQSTM1 SRI SRM SRPX SSC5D STAM STAMBP STAT1 STAT3 STC1 STC2 STEAP3 STK10 STK24 STOM STRAP STX12 STX1B STX2 STX3 STX4 STX7 STXBP1 STXBP3 SUGT1 SWAP70 TANC1 TAOK1 TAOK3 TAX1BP3 TBC1D10A TBC1D10B TBC1D24 TENM3 TENM4 TFPI TFPI2 TFRC TGFBI TGFBR2 TGM2 TGOLN2 THBD THBS1 THOP1 THSD4 THY1 TIGAR TIMP1 TIMP2 TIMP3 TIPRL TLN2 TMBIM1 TMEM132A TMEM200A TMEM237 TMEM51 TMSB10 TMSB4X TNC TNFAIP2 TNFRSF10B TNFRSF10C TNFRSF10D TNFRSF11B TNFRSF12A TNIK TNS1 TOLLIP TOM1 TOMM34 TP53I3 TPBG TPD52L2 TPPP3 TRAFD1 TRHDE TRIM25 TRIO TRIOBP TRIP10 TRMT112 TRPA1 TRPV2 TSG101 TSPAN14 TSPAN4 TSPAN5 TSPAN6 TSPAN9 TTC9C TTYH3 TUBB3 TWF2 TXNDC17 TXNDC5 TXNL1 TXNRD1 UBA6 UBASH3B UBE2Z UBFD1 UBTD1 UCHL3 UFM1 UGDH UGP2 ULBP1 ULBP3 USO1 UTRN VAMP3 VANGL1 VASP VAT1L VBP1 VCAN VEGFA VPS26A VPS28 VPS29 VPS35 VPS37B VPS45 VPS4A VPS4B VTA1 VWA5A WASF2 WDR48 WLS WNT5A XPNPEP1 YKT6 ZDHHC20 ZDHHC5
Column: JEV2-10-e12041-s005.xlsx-F8-FRACTION_8_F8
Caption: Table S2  Click here for additional data file

Paper: PMC7892802
